Paper: PMC8277462
Source: Rummagene, which extracts columns of genes from supplementary tables. Genes are given as human symbols even where the study used another organism, and not in the table's order.

Column: rsob.210050.nxml-Table_1-name
Caption: SUMO-specific proteases called SENPs, including SENP1, SENP2, SENP3, SENP5, SENP6 and SENP7 in humans (**table 1**)  The subcellular localization and biological function of SENPsdeSUMOylationSENP1SENP2SENP3SENP5SENP6SENP7
Genes (6): SENP1 SENP2 SENP3 SENP5 SENP6 SENP7
